Gene lists read by software from the paper's tables and supplementary files (Rummagene). Names were converted to human gene symbols, whatever the organism studied; row order is not kept.

Genes (28): A4GALT ATF2 C3 CDH2 CLCN1 COL4A5 COL7A1 COMMD1 DRD4 EDA FLCN FUCA1 GALC HCRTR2 HSF4 ITGA2B ITGB2 ITPR1 LAMA3 LGI2 PDE6A PNPLA1 PRCD RD3 RHO RPE65 SLC3A1 SOD1
Column: v1.xml-Table_1-Dog_Gene

Genes (25): A4GALT C3 CDH2 CLCN1 COL4A5 COL7A1 DRD4 EDA FLCN FUCA1 GALC HCRTR2 HSF4 ITGA2B ITGB2 ITPR1 LAMA3 PDE6A PNPLA1 PRCD RD3 RHO RPE65 SLC3A1 SOD1
Column: v1.xml-Table_1-Human_Gene

Paper: PMC5421102
